Gene lists read by software from the paper's tables and supplementary files (Rummagene). Names were converted to human gene symbols, whatever the organism studied; row order is not kept.

Genes (18): MTHFR, KIF6, CYP4V2, XYLB, FGG, TENM1, RGS7, F9, SERPINC1, CYP2C9, AKT3, F2, F11, CASP8AP2, VKORC1, MBL2, APOH, F5
Column: v1.xml-Table_2-gene

Genes (10): FGG, F9, KIF6, VKORC1, CASP8AP2, TENM1, XYLB, F5, MTHFR, F11
Column: v1.xml-Table_3-Gene

Paper: PMC3640619
